Paper: PMC8924250
Source: Rummagene, which extracts columns of genes from supplementary tables. Genes are given as human symbols even where the study used another organism, and not in the table's order.

Column: 41408_2022_Article_641.nxml--Gene
Caption: It was reported that the misdiagnosis rate was ~**1**  Clinical characteristics of CH-ITP patients (VAF ≥ 2%) and patients with low-burden mutations (1% < VAF < 2%)DNMT3AASXL1TP53SRSF2TET2DNMT3A TET2CEBPASF3B1
Genes (7): CEBPA, ASXL1, SRSF2, TET2, TP53, SF3B1, DNMT3A
